Paper: PMC11742861
Gene lists read by software from the paper's tables and supplementary files (Rummagene). Names were converted to human gene symbols, whatever the organism studied; row order is not kept.

Column: 10238_2024_1543_MOESM2_ESM.pdf-0-TMSB4X
Genes (49): ANXA2 ANXA5 AQP9 ARHGDIB ARPC2 AZGP1 BIRC3 CD74 CES2 CHN2 CRP CYP8B1 DCXR DMGDH EPHX1 F10 F5 F7 GLYCTK ITGB2 KNG1 LBP LCN2 LGALS1 LRG1 LY96 MLXIPL NNMT PDZK1 PECR PROC SAA1 SERPINC1 SLC10A1 SLC27A5 SLC38A3 SLC47A1 SLC6A1 SOD2 SORD SULT2A1 TIMP1 TM7SF2 TMSB10 TSPO UBD UGT2B10 UPB1 VIM

Column: 10238_2024_1543_MOESM2_ESM.pdf-1-RORC
Genes (50): ABCA6 ABCG8 AIF1 ALDOA ANXA1 C11orf96 CASP4 CCL2 CD37 CD44 COL1A1 COL1A2 COL3A1 CYBA CYP4F12 DAB2 DHTKD1 EHHADH ESPN ETNK2 FXYD5 GIMAP4 GNMT GSTP1 HK1 HLF HSD17B8 IER3 KLF15 LRP10 MAP7D1 MGP MTMR4 MVP NR1I3 PCYT2 PFKFB3 PKLR RAC2 RTP3 RUNDC3B S100A4 S100A6 SAA2 SEC14L2 SELENBP1 SH3BGRL3 SRGN TIMP2 TYROBP

Column: 10238_2024_1543_MOESM2_ESM.pdf-2-AMACR
Genes (50): AEBP1 ALOX5 ALOX5AP ANTXR1 AXL BASP1 C1QTNF1 CCL5 CD48 CD52 CD86 CMTM3 COL5A1 CRISPLD2 CTHRC1 CYP7A1 DAO DBN1 EFEMP1 EMP3 FBLN2 GLIPR2 GYPC HCLS1 IFI16 IL18BP IRS1 JUNB LAMB1 LAPTM5 LDHB LGALS3 LTB LUM MMP7 MYRIP PFKFB1 PLEKHO1 PMP22 PTGDS RAB31 RGS10 SEL1L3 SERPINA4 SLC7A7 THBS2 TMEM51 TNFSF13B TPM4 VCAN

Column: 10238_2024_1543_MOESM2_ESM.pdf-4-CD96
Genes (48): ABI3 CA14 CCDC80 CD5 CHST11 COTL1 CPXM2 CREB3L1 CSF1 DOK2 ELF4 EMILIN1 EVI2A FAP FLNA GAL3ST4 GFPT2 GNA15 GNB4 HAPLN3 HNF4A IKZF1 IL2RG ISLR ITGA3 LAT2 LGALS9 MMP14 MMP2 MOXD1 MRC2 MSC PDLIM7 PDPN PLAUR PLXDC2 POSTN SASH3 SFXN3 SLAMF8 SLC1A5 SLC6A6 SMOC2 SNAI1 SOCS1 SYK TMEM119 TNFAIP8

Column: 10238_2024_1543_MOESM3_ESM.pdf-0-EGR1
Genes (9): CD27 ELP2 EPOR F2RL2 F2RL3 GSTP1 HOXA9 IGF1R IL6ST

Column: 10238_2024_1543_MOESM3_ESM.pdf-1-FAM3B
Genes (21): FAM3C FAM3D FGF1 FGF11 FGF12 FGF13 FGF14 FGF16 FGF17 FGF18 FGF19 FGF20 FGF21 FGF22 FGF23 FGF3 FGF4 FGF5 FGF6 FGF8 FGF9
